Paper: PMC4176888
Source: Rummagene, which extracts columns of genes from supplementary tables. Genes are given as human symbols even where the study used another organism, and not in the table's order.

Column: ncomms5988-s1.pdf-7-Unnamed_16
Caption: Supplementary InformationSupplementary Figures 1-14, Supplementary Tables 1-6
Genes (15): ABRAXAS1, ATM, ATR, BARD1, BRCA1, BRCA2, BRIP1, CHEK1, CHEK2, MRE11, NBN, PALB2, RAD51C, RAD51D, TP53BP1
